Source: Rummagene, which extracts columns of genes from supplementary tables. Genes are given as human symbols even where the study used another organism, and not in the table's order.

Genes (7): KIT, TET2, IKZF1, CEBPA, TP53, EZH2, NRAS
Column: JCMM-29-e70941-s001.docx-2-Genes

Paper: PMC12660057
